Paper: PMC10854276
Source: Rummagene, which extracts columns of genes from supplementary tables. Genes are given as human symbols even where the study used another organism, and not in the table's order.

Column: KMCO_A_2309715_SM3190.docx-1-Gene
Genes (15): CCR4, CCR5, CCL2, CXCR2, CCR3, CCR2, S100A7, MMP9, MMP13, GAPDH, S100A14, IL6, S100A8, CXCL10, CCR6
